Source: Rummagene, which extracts columns of genes from supplementary tables. Genes are given as human symbols even where the study used another organism, and not in the table's order.

Genes (6): PTEN, MLH1, MSH6, MSH2, PMS2, TP53
Column: 12859_2016_Article_1243.nxml--Protein
Caption: guide treatment and help diagnose Lynch syndrome. We have considered the four MMR proteins (MLH**1**)  Details of the subcellular location of proteins obtained from the Human Protein Atlas (HPA) [31]MLH1PMS2MSH2MSH6P53PTEN

Paper: PMC5075203
